Paper: PMC7399891
Source: Rummagene, which extracts columns of genes from supplementary tables. Genes are given as human symbols even where the study used another organism, and not in the table's order.

Column: biomedicines-08-00214.nxml--Gene_Name
Caption: list of genes differentially expressed between OA BM-MSCs and OA BM-HLCs is provided in **Table 3**  Differentially expressed IRGs in OAPRDM16SERPINGKlLRP1IL7IFI27OAS1CHMP5IL6SPATS2LTLR4NT5C3BCCL8CXCL10ABCA1IFITM3IFI35RTP4PRKRAGBP1STINGPLSCR1IFI44LIFIT5IFI16IFNAR2IFNGRGS1LAMP3FCGR1BIL7RSIGLEC1PRDM1LAIR1TGFBISG20HPSE
Genes (42): IFI6, NT5C3B, KL, IFIT5, TNF, CASP1, EIF2AK2, SPATS2L, LY6E, EPSTI1, IFI16, PRDM16, RSAD2, CCND2, SOCS1, BST2, CXCL8, ABCA1, USP18, IFI27, IFNAR2, IFIH1, PRDM1, IFI44, IFITM1, LRP1, LAIR1, HPSE, OAS3, SAMD9L, RGS1, IRF5, IFITM3, PLSCR1, IL7, RTP4, BID, OASL, UBE2L6, IFI44L, IFI35, IFNAR1

Column: biomedicines-08-00214.nxml--Gene_ID
Genes (10): ABCG1, SCARB1, IRF3, MTCH2, IRF9, PRKRA, CXCL10, IFIT5, IL7R, RTP4
